Paper: PMC7083968
Source: Rummagene, which extracts columns of genes from supplementary tables. Genes are given as human symbols even where the study used another organism, and not in the table's order.

Column: 41598_2020_61923_MOESM1_ESM.xlsx-S7_AKT-Related_Genes-Gene
Caption: respectively, then switched positive, and reached 2.78% for Hill slope equal to 4.0 (Table **S1**)  Supplementary Information
Genes (11): RAB25 MAL2 CXCL8 NNMT TIMP1 LGALS1 GNG11 EPCAM EMP3 IFI16 CAV1
